Paper: PMC11023634 (part 2 of 3)
Gene lists read by software from the paper's tables and supplementary files (Rummagene). Names were converted to human gene symbols, whatever the organism studied; row order is not kept.

Column: pntd.0012085.s004.xlsx-Foglio1-GeneName_Li
Genes (425): ABHD17A, ABL2, ABLIM3, ABTB1, ACP2, ACSS2, ACY1, ADAP1, ADGRE1, ADGRL1, ADORA3, ADTRP, AGRP, AGTRAP, AKR1A1, AKR7A2, ALDH3B1, ALDH4A1, ALKBH7, ALOX5AP, ANKRD39, ANTKMT, AP2S1, APEH, APOA4, APRT, ARF5, ARHGAP1, ARHGEF3, ASIC1, ASL, ASMTL, ATG7, ATG9B, ATP5F1D, ATP5MC2, ATP6V0B, ATP6V0C, ATP6V0D1, ATP8B4, ATPAF2, B3GNT8, BBLN, BCAS3, BCKDHA, BCL3, BCL6, BRI3, C2, C5AR2, C8G, CACNA2D4, CALB2, CAPG, CAPNS1, CARMIL3, CASP7, CCDC159, CCDC167, CCDC22, CCL23, CCL5, CCN3, CCNB2, CCND1, CCND3, CCR5, CD1C, CD22, CD300LB, CD37, CD4, CDA, CDC42EP4, CFP, CHMP4A, CIDEB, CITED4, CLEC10A, CLSTN3, CMPK2, COPE, CORO1A, CORO1B, CORO7, COX4I1, COX7A2, COX8A, CRYBB1, CRYL1, CSF1R, CST7, CTSA, CTSD, CTSH, CTTN, CYBA, CYP46A1, DAAM2, DAGLB, DCTN3, DCXR, DDX60, DGAT1, DGCR6L, DHCR7, DHRS1, DHRS7B, DNPH1, DPP7, DTX3L, EBF1, EBP, EDEM2, EEF1B2, EEF1G, EGFL7, EGR3, EIF2AK2, EIF2B2, EIF3F, ELOB, ENTHD1, ERCC1, ERCC2, ERG, ERG28, ETHE1, F5, FADS2, FAHD2B, FAM222A, FBXW5, FCER1G, FCGR1A, FCGRT, FCSK, FDFT1, FDPS, FGF11, FGL2, FIBP, FIS1, FLOT1, FLT1, FMNL1, FNIP2, FPR1, FUCA1, FXYD6, GAA, GABARAP, GAMT, GCA, GET3, GFUS, GGT1, GLMP, GNPTG, GPR183, GPR84, GPSM3, GPX1, GRK6, GSTO1, GUK1, H2BC5, HAGHL, HELZ2, HERC5, HERC6, HMGCL, HPS1, HS3ST2, HSD17B14, HSPA6, IDH2, IFIH1, IFIT1, IFIT3, IFIT5, IGFLR1, IL16, IL1RN, IL22RA2, INHBA, ITGAD, ITPR3, JADE1, JOSD2, JUNB, KATNB1, KAZN, KCNJ1, KLF10, KLHDC3, KRT36, LDLR, LGALS1, LGALS12, LILRA5, LINC02798, LMO7, LPAR4, LRRC32, LST1, LTB4R, LTB4R2, LY75-CD302, MAEA, MAG, MAP2K2, MARCO, MCRIP1, MELTF, MFNG, MICAL1, MIEN1, MMP13, MMP2, MOSPD3, MPG, MPND, MRPL52, MSMO1, MVB12A, MVD, MVK, MX2, MXD4, MYO10, MZT2A, MZT2B, NAA10, NAA38, NAGPA, NCF4, NCOA7, NDUFA11, NDUFA13, NDUFA2, NDUFB7, NDUFS7, NDUFS8, NEB, NHSL2, NHSL3, NICOL1, NPIPB12, NPIPB6, NR4A2, NRXN3, NT5DC2, NT5E, NTPCR, NUTM2E, OAS1, OAS2, OAS3, OSM, OXLD1, P2RX4, P2RY6, PAM, PARP14, PARP9, PARVB, PCCA, PCK2, PCSK6, PCYOX1L, PCYT2, PDE4B, PDZD11, PGAP3, PGLS, PIK3IP1, PITPNM3, PLD3, PLEKHA4, PLIN2, PLOD3, PLSCR1, PNKP, PRAM1, PRG2, PRG3, PROK2, PRXL2A, PSMB10, PTCRA, PYROXD2, QPCTL, RAB32, RAB37, RAB4B, RASGEF1C, RBM38, RENBP, RHBDD2, RIGI, RNASE1, RNF213, RNPEPL1, ROPN1L, RPL13, RPL18, RPL18A, RPL29, RPL35, RPL36, RPL37A, RPL7A, RPL8, RPLP2, RPP25L, RPS10, RPS13, RPS18, RPS19, RPS2, RPS21, RPS29, RPS3A, RPS5, RPS6KB2, RPS9, RSAD2, RUNX1, S100A6, S100A9, S100B, SAMD9, SAMD9L, SAMHD1, SCAND1, SDHAF4, SELPLG, SH3BGRL3, SHC3, SIGLEC15, SIRT2, SLC25A3, SLC25A6, SLC26A11, SLC43A2, SLC5A3, SLC67A1, SMDT1, SMIM29, SMPD1, SNTB2, SNX8, SP110, SPNS1, SPRY1, SRA1, SREBF2, ST8SIA4, STAT1, SULT1A1, TAGLN2, TAP2, TCAF2, TCEA2, TCF25, TDRKH, TENT5A, TESC, TEX264, TIE1, TKFC, TMEM106C, TMEM120A, TMEM141, TMEM147, TMEM163, TMEM86A, TMEM97, TNFAIP8L2-SCNM1, TNFSF13, TNFSF13B, TNNI2, TOM1, TREM2, TRIM14, TRIM22, TRIM34, TRIM38, TRIM5, TRIM54, TRPM2, TRPV2, TSPAN10, TSPAN33, TUBA1A, TXNIP, TYMS, TYROBP, UBA52, UBL7, UCP2, UQCRC1, UROD, USF2, USP18, USP30, VAC14, VAT1, VCAN, VPS11, VPS26B, VPS28, VSIG4, VWA5A, WBP2, WDR83OS, WIPF3, XAF1, YIF1A, ZCCHC2, ZMAT5, ZMYND15, ZNF469, ZNF782

Column: pntd.0012085.s004.xlsx-Foglio1-GeneName_Lm
Genes (445): ABHD14B, ABHD17A, ABTB1, ACAT2, ACO1, ACOX3, ACSS2, ACTR1B, ACY1, ADAP1, ADGRG3, AGBL5, AGTRAP, AKR1A1, AKR7A2, ALDH3B1, ALDH4A1, ALKBH7, ALOX15, ALOX5AP, AMDHD2, ANKRD39, ANXA1, ANXA11, AP2S1, APOL6, APRT, ARF5, ARHGAP24, ASMTL, ATG2A, ATG7, ATP5F1D, ATP6V0C, BABAM2, BATF3, BBC3, BBLN, BCAS3, BCKDHA, BCKDK, BRCA2, BRI3, BST2, BTBD6, BTG2, BTN3A2, C11orf68, C19orf53, C21orf91, C5AR2, CAMK1, CAPG, CASP1, CASP7, CCDC14, CCDC186, CCDC22, CCDC88B, CCL1, CCL4L2, CCL5, CCND3, CD1A, CD1C, CD209, CD300A, CD300LB, CD4, CDA, CHLSN, CHST2, CIB1, CITED4, CKLF, CLCN7, CLEC10A, CLIP2, CMPK2, CMYA5, COX8A, CPNE1, CRYL1, CSF1R, CST7, CTSA, CTSH, CUTA, CXCL16, CYP51A1, DAAM2, DAPP1, DCTN3, DCXR, DDX60, DENND3, DGAT1, DGCR6L, DHCR7, DHPS, DHRS1, DHRS9, DMAC1, DNAJA1, DNPH1, DOCK9, DPP7, DTX3L, EBF1, EBP, ECM1, EGR3, EHMT2, EIF2AK2, EIF3F, ELOB, ENPP2, EPHB2, ERCC1, ERG28, ETHE1, EXOSC4, EXOSC9, F5, FAAP100, FADS1, FADS2, FAM89B, FBXW9, FCER1G, FCGBP, FCGR3A, FDFT1, FDPS, FGD2, FGL2, FIS1, FKBP8, FMNL1, FPGS, FXYD2, FXYD6, FZD1, GAA, GABARAP, GALK1, GAMT, GATD3, GCA, GET3, GGT1, GLIPR1, GNPTG, GPR108, GPR157, GPR84, GPX1, GRAMD1A, GRK6, GUK1, HAGHL, HELZ2, HERC5, HERC6, HLA-DOB, HM13, HMGCL, HNRNPDL, HS3ST2, HSD17B14, HSPA1B, ICAM1, ICOSLG, IDH2, IFI35, IFI44, IFI44L, IFIH1, IFIT1, IFIT2, IFIT3, IFIT5, IFITM3, IL32, ITGA5, ITGAX, JADE1, JOSD2, JUNB, JUP, KATNB1, KIF22, KLF2, KLHDC3, KMO, KRT3, KYAT1, LAP3, LAT, LAT2, LDLR, LGALS1, LGALS12, LILRA1, LMBR1L, LOC102723996, LPCAT4, LRP3, LRRC25, MAD2L2, MAP1S, MAP2K2, MARCO, MDH2, MELTF, MFNG, MICAL1, MID1IP1, MIOS, MLST8, MMP10, MMP13, MMP14, MOSPD3, MPND, MREG, MRPL52, MS4A14, MS4A7, MSMO1, MVB12A, MVD, MVK, MX2, MYBPH, MYL5, MZT2A, MZT2B, NCF1, NCOA7, NDUFA11, NDUFA13, NDUFAF3, NDUFS7, NDUFS8, NECTIN4, NEU1, NEXN, NHERF1, NIPSNAP1, NMI, NMNAT1, NT5DC2, NT5E, NUBP2, NUCB1, NUDT16L1, NUDT22, OAS1, OAS2, OAS3, OLIG1, OPLAH, OSM, OTUB2, OXLD1, P2RX1, PAQR8, PARP14, PARP9, PARVB, PAX8, PC, PCK2, PCYT2, PDE4B, PFKL, PGA3, PGA5, PGAP3, PGLS, PHF11, PHPT1, PITX1, PLAU, PLAUR, PLEKHA4, PLIN2, PLK3, PLSCR1, PMM1, PNKD, PPBP, PPDPF, PRAM1, PRDX6, PRG2, PRG3, PROCR, PRSS22, PRSS36, PTCRA, PTGES, PYROXD2, QPCTL, RAB32, RAB37, RAB4B, RAPGEF4, RASA4B, RBM38, RDH10, RENBP, RFNG, RHBDD2, RHOBTB2, RIGI, RIN3, RNF144A, RPL8, RPP25L, RPS5, RPS6KB2, RRN3, RSAD2, RTN4R, S100A6, S100A9, S100B, SAFB2, SAMD9, SAMD9L, SAMHD1, SCD, SDHAF4, SELPLG, SEMA4C, SH3BGRL3, SH3PXD2B, SIGLEC15, SIRT2, SLC20A1, SLC25A1, SLC25A29, SLC38A12, SLC43A1, SLC43A2, SLC44A2, SLC67A1, SLC7A7, SLIT3, SLX1A, SMARCD3, SMDT1, SMPD1, SMYD3, SNAI1, SNRPN, SNTB2, SNX8, SP110, SPNS1, SPRYD3, SREBF2, STAC, STAT1, SULT1A1, SUMF2, TAGLN2, TAP2, TARP, TAX1BP3, TBC1D10A, TBC1D17, TBCD, TCAF2, TDRD7, TECR, TENT5A, TESC, TEX22, TEX264, THEM6, TIMP2, TLR3, TLR4, TMEM120A, TMEM123, TMEM141, TMEM256, TMEM8B, TMEM97, TNF, TNFSF13B, TNFSF15, TP53INP2, TPCN1, TRAPPC2L, TREM1, TREM2, TRIB3, TRIM14, TRIM22, TRIM34, TRIM38, TRIM5, TRPM2, TRPV2, TSC2, TSPAN10, TSPAN33, TUBA1A, TXNIP, TYROBP, UBL7, UBXN6, UCP2, UQCRC1, USF2, USP18, USP30, UTRN, VAC14, VAT1, VCAN, VPS28, VPS37C, VSIG4, VWF, WARS1, WBP2, WDR25, WDR83OS, WIPF3, XAF1, YIF1A, ZCCHC2, ZEB2, ZMYND15, ZNF107, ZNF326, ZNF366, ZNF469, ZNF524, ZNHIT1

Column: pntd.0012085.s004.xlsx-Foglio1-GeneName_Lt
Genes (174): ACAT2, ACY1, ADAP1, AGTRAP, AKR1A1, AKR7A2, ALDH4A1, ALKBH7, AMDHD2, ATP6V0C, BBLN, BTN3A2, CAPG, CASP7, CCL1, CCL4L2, CCL5, CCND3, CD209, CD300LB, CDA, CDCA4, CHST2, CITED4, CKLF, CLEC10A, CLIP2, CMPK2, CMYA5, CST7, CTSH, CUTA, DCXR, DHCR7, DNPH1, DPM3, DTX3L, EBP, EIF2AK2, ELOB, EPHB2, ERCC1, ERG28, ETHE1, FADS1, FADS2, FCER1G, FCGR3A, FDFT1, FDPS, FGD2, FIS1, GATD3, GGT5, GNPTG, GPR84, GRK6, HERC6, HLA-DOB, HS3ST2, HSD17B14, HSPA1B, ICOSLG, IFI44, IFIH1, IFIT1, IFIT3, IFIT5, JUNB, KIF22, KLF10, KRT3, LAP3, LDLR, LGALS1, LOC102723996, LRP3, MAD2L2, MAP2K2, MARCO, MELTF, MID1IP1, MMP10, MPND, MREG, MRPL52, MSMO1, MVB12A, MVD, MX2, MZT2A, NAA38, NDUFA13, NDUFS7, NMNAT1, NT5E, OAS1, OAS2, OAS3, OLIG1, OSBP2, OSM, PARP14, PARP9, PDE4B, PGLS, PHF11, PITPNM3, PLAU, PLAUR, PLIN2, PLK3, PLSCR1, PTCRA, PTGES, QPCTL, RASA4B, RASGEF1C, RBM38, RENBP, RHOBTB2, RIGI, RPS6KB2, RSAD2, RUNX1, SAMD9L, SAMHD1, SCD, SH3BGRL3, SIGLEC15, SLC20A1, SLC38A12, SLC43A2, SLC67A1, SLC7A7, SLIT3, SNAI1, SPNS1, SREBF2, STAT1, TARP, TENT5A, TEX264, THEM6, TLR3, TM4SF19, TMEM141, TMEM97, TNFSF13B, TRAPPC2L, TRIM14, TRIM22, TRIM34, TRPM2, TRPV2, TSPAN10, TSPAN33, TUBA1A, TXNIP, TYROBP, UCP2, USF2, USP18, VAC14, VAT1, VCAN, VWF, WBP2, WDR25, WIPF3, XAF1, ZMYND15, ZNF366, ZNF469

Column: pntd.0012085.s005.xlsx-L_infantum-genes_consistently_upregulated_across_24h_and_48h_upon_infection
Genes (78): ABL2, ADTRP, APOA4, CALB2, CARMIL3, CMPK2, CTTN, DDX60, DTX3L, EBF1, EIF2AK2, ENTHD1, ERG, F5, FGL2, FLT1, FNIP2, H2BC5, HELZ2, HERC5, HERC6, HSPA6, IFIH1, IFIT1, IFIT3, IFIT5, IL1RN, INHBA, ITPR3, KCNJ1, KLF10, LINC02798, LRRC32, MMP13, MX2, MYO10, NCOA7, NHSL3, NRXN3, NT5E, OAS1, OAS2, OAS3, PAM, PARP14, PARP9, PITPNM3, PLEKHA4, PLIN2, PLSCR1, PRG2, PRG3, RIGI, RSAD2, RUNX1, SAMD9, SAMD9L, SAMHD1, SHC3, SLC5A3, SNTB2, SP110, STAT1, TCAF2, TENT5A, TIE1, TNFSF13B, TRIM14, TRIM22, TRIM34, TRIM38, TRIM5, TRIM54, USP18, VCAN, XAF1, ZCCHC2, ZNF782

Column: pntd.0012085.s005.xlsx-L_infantum-genes_consistently_downregulated_across_24h_and_48h_upon_infection
Genes (219): ABHD17A, ABLIM3, ABTB1, ACSS2, ACY1, ADAP1, ADGRE1, ADORA3, AGRP, AGTRAP, AKR1A1, AKR7A2, ALDH3B1, ALDH4A1, ALKBH7, ANKRD39, ANTKMT, AP2S1, APEH, APRT, ARF5, ARHGEF3, ASIC1, ASL, ATP5MC2, ATP6V0D1, ATP8B4, BBLN, BCAS3, BCKDHA, C2, C5AR2, C8G, CACNA2D4, CAPG, CAPNS1, CCDC167, CCL23, CCNB2, CD22, CD300LB, CD37, CD4, CDA, CFP, CHMP4A, CIDEB, CLEC10A, CORO1A, CORO1B, CORO7, CRYBB1, CRYL1, CSF1R, CST7, CTSD, CTSH, CYP46A1, DAAM2, DAGLB, DCXR, DGCR6L, DHCR7, DHRS1, DNPH1, DPP7, EBP, EEF1B2, EEF1G, EGFL7, EGR3, EIF2B2, EIF3F, ELOB, ERCC2, ERG28, FADS2, FAHD2B, FAM222A, FCGR1A, FCGRT, FCSK, FDFT1, FDPS, FIS1, FLOT1, FMNL1, FPR1, FUCA1, FXYD6, GAA, GAMT, GET3, GFUS, GGT1, GPX1, GRK6, HAGHL, HMGCL, HSD17B14, IDH2, IGFLR1, IL16, IL22RA2, ITGAD, JUNB, KLHDC3, KRT36, LDLR, LGALS1, LGALS12, LILRA5, LTB4R, LTB4R2, MARCO, MELTF, MFNG, MICAL1, MMP2, MOSPD3, MPG, MPND, MSMO1, MVB12A, MVD, MVK, MXD4, MZT2A, MZT2B, NAA38, NCF4, NDUFA13, NDUFA2, NDUFS7, NT5DC2, NTPCR, OSM, P2RX4, P2RY6, PCCA, PCYOX1L, PCYT2, PDZD11, PGAP3, PGLS, PIK3IP1, PLD3, PRAM1, PSMB10, PYROXD2, RAB32, RAB37, RASGEF1C, RBM38, RENBP, RNASE1, RPL13, RPL18, RPL18A, RPL29, RPL35, RPL36, RPL37A, RPL7A, RPL8, RPP25L, RPS10, RPS13, RPS18, RPS19, RPS2, RPS21, RPS29, RPS3A, RPS5, RPS6KB2, RPS9, S100A9, S100B, SCAND1, SDHAF4, SELPLG, SIRT2, SLC25A3, SLC25A6, SLC26A11, SLC43A2, SLC67A1, SMIM29, SMPD1, SPRY1, SREBF2, ST8SIA4, SULT1A1, TCEA2, TESC, TMEM120A, TMEM141, TMEM147, TMEM86A, TMEM97, TNFSF13, TREM2, TRPM2, TRPV2, TSPAN33, TUBA1A, TYMS, TYROBP, UBL7, USF2, USP30, VAT1, VPS26B, VPS28, VSIG4, VWA5A, WIPF3, ZMYND15

Column: pntd.0012085.s005.xlsx-L_major-genes_consistently_upregulated_across_24h_and_48h_upon_infection
Genes (73): APOL6, BST2, C21orf91, CASP1, CCDC186, CMPK2, DAPP1, DDX60, DTX3L, EBF1, EIF2AK2, ENPP2, EPHB2, EXOSC9, F5, FCGR3A, FGD2, FGL2, GCA, HELZ2, HERC5, HERC6, IFI35, IFI44, IFI44L, IFIH1, IFIT1, IFIT2, IFIT3, IFIT5, KMO, LAP3, MX2, NCOA7, NMI, NT5E, OAS1, OAS2, OAS3, PARP14, PARP9, PHF11, PLEKHA4, PLIN2, PLSCR1, PRG2, RAPGEF4, RIGI, RSAD2, SAMD9, SAMD9L, SAMHD1, SP110, STAT1, TAP2, TCAF2, TDRD7, TENT5A, TMEM123, TNFSF13B, TRIM14, TRIM22, TRIM34, TRIM38, TRIM5, TXNIP, USP18, VCAN, XAF1, ZCCHC2, ZEB2, ZNF107, ZNF366

Column: pntd.0012085.s005.xlsx-L_major-genes_consistently_downregulated_across_24h_and_48h_upon_infection
Genes (109): ABHD17A, ACAT2, ACSS2, ADAP1, AGTRAP, AKR1A1, ALDH4A1, AMDHD2, ANKRD39, AP2S1, APRT, ATG7, ATP6V0C, BBLN, BTG2, C5AR2, CAPG, CCDC22, CCL1, CCND3, CD300LB, CHST2, CITED4, CLCN7, CLEC10A, CLIP2, CRYL1, CTSH, CYP51A1, DAAM2, DENND3, DGCR6L, DHCR7, DHRS1, DNPH1, DOCK9, EBP, EGR3, EHMT2, ELOB, ERG28, FADS1, FADS2, FCGBP, FDFT1, FDPS, FIS1, FMNL1, GET3, GGT1, GPR84, GRK6, HAGHL, HS3ST2, ICOSLG, IL32, JUNB, LDLR, LGALS12, LRP3, LRRC25, MAP2K2, MARCO, MICAL1, MID1IP1, MREG, MSMO1, MVB12A, MVD, MVK, NDUFS7, NDUFS8, NT5DC2, OLIG1, OSM, PCYT2, PDE4B, PGA3, PGA5, PNKD, PYROXD2, RBM38, RENBP, RHBDD2, RHOBTB2, SH3PXD2B, SIGLEC15, SIRT2, SLC38A12, SLC43A2, SLC67A1, SMPD1, SNX8, SPNS1, SREBF2, TESC, TMEM97, TRPM2, TRPV2, TSC2, TSPAN10, TSPAN33, TUBA1A, UBL7, UQCRC1, USF2, VAC14, VAT1, WIPF3

Column: pntd.0012085.s005.xlsx-L_tropica-genes_consistently_upregulated_across_24h_and_48h_upon_infection
Genes (41): CMPK2, DTX3L, EIF2AK2, EPHB2, FCGR3A, FGD2, HERC6, HLA-DOB, IFI44, IFIH1, IFIT1, IFIT3, IFIT5, LAP3, MX2, NT5E, OAS1, OAS2, OAS3, PARP14, PARP9, PHF11, PITPNM3, PLIN2, PLSCR1, RIGI, RSAD2, RUNX1, SAMD9L, SAMHD1, STAT1, TENT5A, TNFSF13B, TRIM14, TRIM22, TRIM34, TXNIP, USP18, VCAN, XAF1, ZNF366

Column: pntd.0012085.s005.xlsx-L_tropica-genes_consistently_downregulated_across_24h_and_48h_upon_infection
Genes (82): ACAT2, ADAP1, AGTRAP, AKR1A1, ALDH4A1, AMDHD2, ATP6V0C, BBLN, CAPG, CCL1, CCL5, CCND3, CD209, CD300LB, CHST2, CITED4, CLEC10A, CLIP2, CTSH, DHCR7, DNPH1, EBP, ELOB, ERG28, FADS1, FADS2, FCER1G, FDFT1, FDPS, FIS1, GATD3, GGT5, GRK6, HS3ST2, ICOSLG, JUNB, LDLR, LGALS1, LRP3, MAP2K2, MARCO, MELTF, MID1IP1, MREG, MSMO1, MVB12A, MVD, NDUFS7, OLIG1, OSM, PDE4B, PLK3, PTGES, RASGEF1C, RBM38, RENBP, RHOBTB2, RPS6KB2, SCD, SIGLEC15, SLC20A1, SLC38A12, SLC43A2, SLC67A1, SLIT3, SPNS1, SREBF2, TARP, TEX264, TMEM141, TMEM97, TRPM2, TRPV2, TSPAN10, TSPAN33, TUBA1A, UCP2, USF2, VAC14, VAT1, WDR25, WIPF3

Column: pntd.0012085.s006.xlsx-24h_upregulated_genes-elements
Genes (1044): ABITRAM, ABL2, ABRAXAS1, ACADSB, ACBD5, ACTR6, ACVR1C, ADD3, ADGRE3, ADGRG1, ADM, ADTRP, AFF4, AFTPH, AGGF1, AGL, AGRN, AHCTF1, AHI1, AIDA, AIMP1, AK4, AK5, AK6, AKR1C1, ALCAM, AMIGO3, ANGPTL4, ANK1, ANKRD11, ANXA1, AP5B1, APOA4, APOE, APOL4, APOL6, APPL1, ARFGAP3, ARFGEF1, ARFGEF3, ARHGAP20, ARHGAP5, ARK2C, ARL5A, ARL5B, ARLN, ASAP1, ASAP2, ASH1L, ATAD2, ATF2, ATF3, ATG5, ATM, ATP13A3, ATP1B1, ATP2B1, ATP8A1, ATXN7, AZI2, B3GNT5, BACH1, BATF2, BAZ1A, BBS7, BBX, BCAS2, BCL2A1, BEND6, BET1, BEX1, BIRC2, BIRC3, BIRC6, BLZF1, BMPR2, BNIP2, BNIP3, BNIP3L, BOD1L1, BORCS7, BRCA2, BRWD3, BST2, BTG1, BZW1, C18orf32, C1GALT1, C21orf91, C4orf33, CABP1, CACNA1C, CADM1, CALB2, CALHM6, CAMSAP2, CAPN11, CAPN3, CARMIL3, CASP1, CATSPERE, CAVIN4, CBR4, CCDC14, CCDC18, CCDC186, CCDC30, CCDC82, CCDC91, CCL20, CCL3, CCL3L3, CCL4, CCL4L2, CCL7, CCND2, CCR1, CD164, CD226, CD274, CD58, CD86, CDC14B, CDC50A, CDC73, CDCP1, CDH15, CDK17, CDK3, CDK5RAP2, CDKL5, CDR2, CEACAM1, CEBPG, CEBPZ, CEP135, CEP170, CEP44, CEP57, CEP63, CEP85L, CFAP44, CFAP58, CGGBP1, CHD1, CHD2, CHD9, CHIC2, CHKA, CHM, CHMP5, CHN1, CHRM5, CHURC1, CIRSR, CLCF1, CLDND1, CLEC17A, CLIC4, CLOCK, CMPK1, CMPK2, CMTR2, COG3, COL5A3, COL6A3, COLEC12, COQ10B, CORO2B, COX19, CPEB4, CPNE6, CREB5, CRYBG3, CSF2, CSF3, CSGALNACT2, CSTB, CTDSPL2, CTSS, CTTN, CUBN, CUL5, CXCL10, CXCL2, CXCL3, CXCL5, CXCL6, CXCL8, CXCR5, CYB5R4, CYP19A1, CYP1A1, CYP27B1, CYP2R1, CYP4F12, CYP4F3, DAG1, DAPP1, DBT, DCLRE1C, DDI2, DDIT3, DDO, DDX60, DDX60L, DEK, DENND11, DENND1B, DENND4C, DERL3, DGKH, DHX58, DIPK2A, DIS3, DLL1, DNAH8, DNAI4, DNAJA1, DNAJB14, DNAJB9, DNAJC2, DNAJC24, DNAJC25, DNAJC3, DNTTIP2, DPYSL3, DST, DTX3L, DUSP1, DUSP16, DUSP5, DUSP6, DZIP3, EAF2, EBAG9, EBF1, EDN1, EGLN1, EHBP1, EIF2AK2, EIF2AK3, EIF4E, EIF5, EIF5A2, ELL2, EMC2, EMSY, ENPP2, ENTHD1, ENTPD7, EPB41L1, EPB41L3, EPC2, EPHB2, ERAP2, ERBIN, ERCC5, ERCC6L2, ERG, ERGIC2, ERI1, ERLEC1, ERO1A, ERO1B, ERRFI1, ERV3-1, ESRRB, ETFDH, ETV3, EVI2A, EVI2B, EXOC3L2, EXOSC9, EXT1, F3, F5, FAM114A1, FAM124A, FAM135B, FAM13A, FAM13B, FAM151B, FAM177A1, FAM194C, FAM76B, FAM91A1, FANCF, FBXO15, FBXO30, FBXO32, FCAR, FCGR3A, FCRLA, FCRLB, FEM1C, FGD2, FGL2, FICD, FKBP14, FLT1, FMR1, FNIP2, FOSL2, FPGT, FRMPD2, G2E3, GABPA, GAL, GALNT4, GBE1, GBP5, GCA, GCC2, GCLC, GCLM, GFPT1, GIMAP2, GINS4, GLIPR1, GLS, GMPR, GNB4, GNPDA2, GNRH1, GOLGA3, GOLGA4, GOLGA6L9, GOLGB1, GOLT1B, GORAB, GPAT3, GPBP1, GPHRA, GPR155, GPR160, GPR180, GPR27, GPR4, GPRIN3, GPSM2, GRHL1, GRK3, GRPEL2, GSDME, GTF2F2, GTF2H2, GTPBP10, GUCY1A2, H2BC4, H2BC5, H4C15, H4C8, HACD4, HAUS6, HBEGF, HECTD1, HECW2, HELQ, HELZ2, HERC5, HERC6, HESX1, HIPK2, HIVEP1, HIVEP2, HK2, HLA-DOB, HMGB3, HMGN5, HMOX1, HNMT, HOMER1, HOOK1, HSDL2, HSP90AA1, HSP90B1, HSPA13, HSPA5, HSPA6, HSPH1, HTRA1, IBTK, ID1, ID2, IER3IP1, IFI16, IFI35, IFI44, IFI44L, IFI6, IFIH1, IFIT1, IFIT2, IFIT3, IFIT5, IFITM1, IFITM3, IFRD1, IFT25, IFT74, IFT80, IFT81, IGF2BP2, IGSF10, IKBIP, IKZF5, IL18R1, IL1A, IL1B, IL1RAP, IL1RN, IL36RN, IL6, IL7R, IMPA1, INHBA, INO80D, INTS6, IPMK, IQCN, IRF7, ISG15, ISG20, ITGA1, ITGA9, ITGAE, ITGB3, ITGB7, ITGBL1, ITK, ITPR3, JMJD1C, JUN, KAT6B, KAZN, KCNA3, KCNJ1, KCNK6, KCNMB3, KCTD9, KDELR3, KDM3A, KDM7A, KIAA0408, KIAA1958, KIF5B, KIF5C, KIR2DL4, KL, KLF10, KLF7, KLF9, KLHL28, KLHL29, KLHL4, KLK10, KMO, KNTC1, KRIT1, KRR1, KRT1, KTN1, KYNU, LACTB2, LAP3, LARP1B, LARP7, LATS1, LCOR, LEPR, LGALS3BP, LGALS8, LIF, LIG4, LILRB4, LIMS4, LIN7C, LINC02798, LMAN1, LMO4, LMTK2, LNPEP, LNPK, LRIF1, LRRC32, LRRC8A, LRRFIP1, LTBP1, LTN1, LY6E, LYRM2, LYSMD1, LYSMD3, LZTFL1, MANF, MAP3K2, MAP3K8, MAP4K5, MAP7, MAPK6, MBNL2, MCEE, MCTP2, MDGA1, MED13, MED7, MEDAG, METTL4, MFN1, MGAM2, MGST1, MIA3, MICAL2, MICU2, MIER3, MINAR1, MIS18BP1, MKLN1, MLPH, MMP10, MMP12, MMP13, MMP19, MMP3, MMP9, MOB1B, MOB4, MON2, MORC3, MOSPD2, MPHOSPH8, MPHOSPH9, MS4A14, MSANTD3, MSANTD3-TMEFF1, MST1, MSX1, MT1E, MT1F, MT1G, MT1X, MT2A, MTERF1, MTHFD2L, MTMR11, MTSS1, MTUS1, MUC17, MUCL1, MX2, MYH14, MYO10, N4BP1, N4BP2, NAA50, NABP1, NAMPT, NAPG, NBPF9, NCALD, NCOA7, NCR1, NDFIP2, NEDD4L, NFAT5, NFE2L2, NFIL3, NFXL1, NHSL3, NKAIN1, NKAP, NKD1, NLK, NLRC4, NLRC5, NME7, NMI, NMNAT2, NPIPB6, NQO1, NR1D1, NR4A3, NRBF2, NRG4, NRXN3, NSRP1, NT5E, NUCB2, NUDCD1, NUMB, NUS1, OARD1, OAS1, OAS2, OAS3, OASL, OBSCN, OCA2, ODF2L, ODR4, OFD1, OLR1, ORMDL1, OSTC, OTUD7B, P4HA1, PALM2AKAP2, PAM, PARP10, PARP12, PARP14, PARP4, PARP8, PARP9, PATL2, PAX5, PAX8, PBRM1, PCF11, PDCD4, PDE4DIP, PDS5B, PEAR1, PGM3, PGRMC2, PHACTR1, PHACTR2, PHC3, PHF11, PHF20L1, PHLDA1, PIBF1, PIGA, PIKFYVE, PITPNM2, PITPNM3, PLEKHA4, PLIN2, PLIN4, PLSCR1, PMAIP1, PNPLA8, PNPT1, PNRC2, POLI, POLK, PPAT, PPBP, PPID, PPIG, PPIL3, PPM1K, PPP1R15B, PPP4R2, PPP4R3A, PPWD1, PRG2, PRG3, PRKAG2, PRKCE, PRP4K, PRXL2A, PSMA3, PSMB9, PSME2, PTCD2, PTER, PTGS2, PTPN12, PTPRE, PUS7L, PYROXD1, R3HCC1L, RAB11FIP2, RAB18, RAB3C, RAB8B, RABGEF1, RAD50, RANBP2, RAP1GAP, RAPGEF2, RAPGEF4, RAPH1, RASAL2, RBAK, RBBP6, RBM12B, RBM43, RBM7, RCAN1, RDH8, RECQL, RFX8, RGCC, RGPD8, RGS1, RGS16, RICTOR, RIF1, RIGI, RIOK2, RIT1, RLF, RNF168, RNF6, RNFT1, RNMT, RO60, RORB, ROS1, RPAP3, RRBP1, RRM2, RRM2B, RSAD2, RUMY2, RUNX1, RYBP, S1PR3, SACS, SAFB2, SAMD8, SAMD9, SAMD9L, SAMHD1, SAT1, SCFD1, SCG3, SCG5, SDC3, SDCBP2, SEC24A, SEC61G, SEC62, SEC63, SECISBP2L, SEL1L, SEL1L3, SEMA3B, SEMA3C, SEPTIN10, SEPTIN7, SERINC1, SERPINB2, SERPINE2, SERTAD2, SETD2, SETX, SFR1, SGIP1, SGMS2, SGO2, SGSM1, SH3BP5, SHANK3, SHB, SHC3, SHFL, SHISA4, SHOX2, SIGLEC1, SIGLEC10, SIKE1, SIPA1L1, SIPA1L2, SKIL, SLAIN2, SLC10A7, SLC12A8, SLC16A6, SLC25A46, SLC25A48, SLC36A4, SLC38A2, SLC39A10, SLC39A14, SLC41A2, SLC5A3, SLC60A2, SLC7A11, SLF1, SLFN12, SLFN5, SLTM, SMAD7, SMARCAD1, SMC2, SMG1, SMIM15, SMIM20, SMTN, SNAPC1, SNTB2, SOCS3, SOS1, SOWAHC, SP100, SP110, SP140L, SP3, SPAG9, SPAST, SPATA31C2, SPATS2L, SPCS3, SPEN, SPMIP4, SPRY4, SRBD1, SREK1IP1, SRP19, SRXN1, SS18, SSB, STAG1, STAT1, STAT2, STK17A, STON1, STX17, STXBP5, STYX, SUCO, SWT1, SYNJ1, SYNPO, SYT11, TAB3, TAF1A, TAF1D, TANK, TAP1, TAP2, TARS3, TASOR2, TATDN1, TBC1D23, TBC1D9, TBK1, TBX21, TCAF1, TCAF2, TDP2, TDRD7, TENT4B, TENT5A, TFEC, THAP1, THAP5, THBD, THUMPD2, TIE1, TIGD6, TIPARP, TJP3, TKTL1, TLK1, TLR2, TLR4, TM4SF1, TMED5, TMED7, TMED7-TICAM2, TMEM123, TMEM140, TMEM182, TMEM198, TMEM217, TMEM243, TMEM260, TMEM263, TMEM45A, TMEM91, TMF1, TMPPE, TMT1B, TMTC2, TMX1, TNFAIP6, TNFAIP8, TNFRSF11A, TNFRSF21, TNFSF10, TNFSF13B, TNFSF14, TNFSF15, TNIK, TNPO1, TOR1B, TRAF1, TRAF3IP2, TRAM1, TRANK1, TRIB2, TRIM14, TRIM16, TRIM22, TRIM25, TRIM31, TRIM34, TRIM38, TRIM45, TRIM5, TRIM52, TRIM54, TRIM56, TRIM69, TRIM9, TRIP11, TRMT10A, TRMT6, TRPM7, TRPV1, TSC22D2, TSKU, TSPYL2, TTC3, TUBD1, TUFT1, TUG1, TULP4, TVP23B, TWF1, TXN, TXNIP, TXNRD1, UBA5, UBA7, UBE2L6, UBLCP1, UBXN8, UEVLD, UFL1, UFM1, UGDH, UGGT2, UGP2, UPF2, UPF3B, USO1, USP1, USP12, USP15, USP16, USP18, USP34, USP38, USPL1, UTP23, VCAN, VPS13B, VPS54, VRK2, VSIG10, VWA8, WASHC3, WASHC4, WBP4, WDHD1, WWOX, WWTR1, XAF1, XIAP, XIRP1, XRCC4, XRN1, YAE1, YEATS2, YME1L1, YOD1, ZBED11, ZBED5, ZBTB1, ZBTB11, ZBTB21, ZBTB38, ZBTB41, ZBTB43, ZC3HAV1, ZCCHC10, ZCCHC14, ZCCHC2, ZCWPW2, ZDBF2, ZEB2, ZFAND2A, ZFP69B, ZFX, ZMPSTE24, ZNF107, ZNF117, ZNF12, ZNF124, ZNF136, ZNF138, ZNF143, ZNF148, ZNF180, ZNF217, ZNF226, ZNF254, ZNF275, ZNF280D, ZNF292, ZNF302, ZNF366, ZNF37A, ZNF395, ZNF398, ZNF407, ZNF430, ZNF431, ZNF432, ZNF507, ZNF510, ZNF518B, ZNF570, ZNF577, ZNF585B, ZNF587, ZNF611, ZNF614, ZNF616, ZNF638, ZNF654, ZNF675, ZNF701, ZNF708, ZNF721, ZNF761, ZNF770, ZNF782, ZNF786, ZNF800, ZNF804A, ZNF81, ZNF816, ZNF84, ZNF845, ZNFX1, ZRANB2, ZZZ3
